Paper: PMC7707522
Source: Rummagene, which extracts columns of genes from supplementary tables. Genes are given as human symbols even where the study used another organism, and not in the table's order.

Column: ppat.1008593.s011.xlsx-Data-Gene_names
Caption: significantly associated with HBc, with and without Benzonase treatment, respectively (p-value<0.01 and fold change>4) (**S1 Table**)  HBc interactome analysis using MS-based quantitative proteomics.ST-HBc-associated proteins were identified using MS-based proteomics. For this, cell lysate expressing ST-HBc or untagged HBc were treated or not with Benzonase before purification by affinity using Strep-Tactin. Eluted proteins were digested with trypsin and the resulting peptides submitted to MS-based proteomic analysis. The proteins were then identified and quantified in each sample before statistical analysis allowing to sort out proteins enriched with ST-HBc compared to untagged HBc used as negative control.(XLSX)  Click here for additional data file
Genes (190): AARS2 ACTG1 ACTN1 ACTN4 AIFM1 ALYREF ANP32A ANP32B APEX1 ARG1 ATXN2L AZGP1 BLMH BUB3 CALML5 CASP14 CAT CCAR2 CCDC86 CHN2 CIRBP CLK3 CMAS CORO1C CRAT CS CSF2RB CSTA CUL3 CYCS DCD DDB1 DDB2 DDX1 DDX17 DDX23 DDX27 DHX15 DHX9 DKC1 DNAH10 DNAJB6 DSC1 DSG1 EDF1 EHHADH ELAVL1 ENO1 ERH FARP1 FBL FUS GDI2 GIPC1 GPNMB GSDMA H1-0 H1-10 H1-2 H1-4 H1-5 HADHA HADHB HNRNPA0 HNRNPA2B1 HNRNPAB HNRNPH1 HNRNPH2 HNRNPL HP1BP3 HSD17B4 ILF2 ILF3 IMP3 ITGB5 JUP KATNAL2 KIN KPLCE KPRP KRT18 KRT19 KRT2 LGALS3BP LMNA LMNB2 LSM12 LUC7L LUC7L2 LYZ MACROH2A1 MCCC2 MDH2 MLF2 NCCRP1 NHP2 NMNAT1 NOLC1 NONO NOP56 NSF NUCLEOLIN NUFIP2 NUP37 PABPN1 PARP1 PCCA PCCB PIN1 PKP1 PPIF PPIG PPIL4 PPL PPP1CA PPP1CC PRDX1 PRKDC PRPF19 PRPF40A PSMA4 PSMA6 PSMB1 PSMB4 PSMB6 PURA RALY RAN RBBP4 RBBP7 RBM14 RBM15 RBM25 RBMS3 RBMX RBMXL1 RCC1 RNMT RNPS1 RPL11 RPL13 RPL14 RPL22 RPL23 RPL27 RPL29 RPL31 RPL35 RPS3 RTCB S100A8 S100A9 SAFB SERPINB12 SF3A1 SF3A2 SF3A3 SF3B3 SFPQ SLTM SMU1 SNRPD3 SNU13 SRSF1 SRSF10 SRSF7 SRSF9 SSBP1 SSRP1 SUPT16H TALDO1 TFAM TGM1 TGM3 THRAP3 TOP1 TRIM28 TSLIG3B TXN UBTF UTP11 WDR5 XRCC5 XRCC6 XRN2 YTHDF2 YWHAB ZCCHC10 ZNF326 ZRANB2
